Paper: PMC8828561
Gene lists read by software from the paper's tables and supplementary files (Rummagene). Names were converted to human gene symbols, whatever the organism studied; row order is not kept.

Column: Table_2.docx-0-Gene
Caption: (Figure 2C). The Log2FC of these DE-FRGs with their p values were listed in **Table S2**  Click here for additional data file
Genes (73): HAMP, AKR1C1, ANGPTL7, GABARAPL1, PCK2, ATP6V1G2, HILPDA, VEGFA, CDKN2A, NOS2, ENPP2, ACSL4, ALOX12B, MUC1, PLIN2, IFNG, MT3, GOT1, CXCL2, CBS, TNFAIP3, GDF15, GPT2, NCF2, ACO1, SLC7A11, LURAP1L, PROM2, PTGS2, MYB, NOX4, PSAT1, BNIP3, TFAP2C, MT1G, TFR2, CD44, ATF3, GCH1, SLC2A12, SLC2A1, CDO1, ALOX5, TSC22D3, MIOX, PEBP1, HIF1A, EGFR, MTOR, BID, SLC2A3, NNMT, RRM2, CAV1, TRIB3, ACSF2, SLC2A14, DDIT4, CA9, TF, HMOX1, CYBB, ALB, SLC1A4, AKR1C2, DRD4, ALOX12, PML, SCD, CHAC1, ALOX15B, GPX2, TP63

Column: Table_4.docx-0-FRGs
Caption: (log2FC>1) and 58 PR-FRGs (HR<1) with 34 DE-FRGs (log2FC<1) respectively, we obtained 16 OC-FRGs (**Table S4**)  Click here for additional data file
Genes (15): RRM2, CDKN2A, PEBP1, CXCL2, CD44, ACO1, HAMP, BID, GOT1, AKR1C1, DRD4, SLC7A11, PML, MIOX, TRIB3

Column: Table_3.docx-0-FRGs
Caption: Click here for additional data file
Genes (104): NFE2L2, PHKG2, YWHAE, HSD17B11, LAMP2, CDKN2A, SRC, ANO6, MAPK8, KLHL24, HRAS, SNX4, HERPUD1, BID, SOCS1, MAP3K5, AGPAT3, ATF4, LPCAT3, PLIN4, BECN1, FLT3, FANCD2, MT1G, DRD5, TUBE1, NCOA4, TXNIP, SCP2, IREB2, HSPB1, CD44, FTL, GCLC, SLC7A5, HAMP, MTDH, LONP1, SLC40A1, IL6, SIRT1, ATG7, KRAS, NRAS, PRKAA2, ASNS, RRM2, MIOX, EIF2S1, ALOX15, G6PD, HSF1, DRD4, TLR4, AKR1C1, PLIN2, STEAP3, CHAC1, SLC1A5, CHMP5, HIC1, EPAS1, DDIT3, ACO1, LURAP1L, ZEB1, PEBP1, NOX1, CXCL2, BNIP3, SLC7A11, PSAT1, PML, CDKN1A, SLC2A6, CBS, PRDX6, CISD2, PIK3CA, PRKAA1, SLC1A4, EGLN2, ALOXE3, HELLS, VDAC2, BRD4, MAPK1, TSC22D3, RB1, GOT1, TGFBR1, DUSP1, AURKA, JDP2, ULK1, MAPK3, GABARAPL2, MAPK9, ENPP2, HNF4A, SAT1, TRIB3, AIFM2, DPP4
